Source: Rummagene, which extracts columns of genes from supplementary tables. Genes are given as human symbols even where the study used another organism, and not in the table's order.

Genes (5): TNFRSF18, CD27, CD40, TNFRSF8, TNFRSF4
Column: cdd2015109a.nxml--Target
Caption: are various agonistic TNFRSF receptor-specific antibodies that are currently under consideration in clinical trials (**Table 4**)  TNFRSF receptor antibodies in clinical trialsCD304-1BBGITRCD27OX40CD40Fn14TRAILR2/DR5TRAILR1/DR4

Paper: PMC4648319
